Source: Rummagene, which extracts columns of genes from supplementary tables. Genes are given as human symbols even where the study used another organism, and not in the table's order.

Genes (596): AAK1 AARS1 ABCA2 ABCE1 ABCF1 ABCF2 ACACA ACLY ACSL4 ACTB ADRM1 AFG2A AFTPH AGL AGTRAP AHNAK AHNAK2 AKAP13 ALDOA ANAPC1 ANKH ANXA1 ANXA4 ANXA6 AP1B1 AP1G1 AP1G2 AP1M1 AP1S1 AP1S2 AP1S3 AP2A1 AP2A2 AP2B1 AP2M1 AP2S1 AP3B1 AP3D1 AP3M1 AP3S1 AP4E1 AP4M1 APEX1 ARCN1 ARFIP1 ARHGAP1 ARHGAP17 ARHGEF2 ARL8B ASS1 ATG9A ATL2 ATP11C ATP1A1 ATP1B1 ATP1B3 ATP2B1 ATP2C1 ATP6AP1 ATP6V0A1 ATP6V0A2 ATP6V0D1 ATP9B BIRC6 BLOC1S1 BLOC1S4 BLOC1S6 BSG BST2 BTF3 BTF3L4 C17orf75 CAD CAND1 CAST CAV1 CCDC124 CCT2 CCT3 CCT4 CCT5 CCT6A CCT7 CCT8 CD109 CD44 CD55 CD63 CD81 CD9 CDC27 CDC42 CFL1 CKAP5 CKB CLCN3 CLINT1 CLTA CLTB CLTC CLTCL1 CLUH CNP COPA COPB1 COPB2 COPE COPG1 COPG2 COPZ1 CPD CPNE3 CS CSE1L CSPG4 CTSA CTSB CTSD CTSZ DAGLB DDB1 DDR2 DDX1 DENND4C DHX9 DIMT1 DIP2B DMXL1 DNAJC13 DNAJC2 DNAJC6 DNASE2 DNM2 DRG1 DSG2 DTNBP1 DYNC1H1 EEF1B2 EEF1D EEF1G EEF2 EGFR EHD2 EIF2A EIF2B5 EIF2S1 EIF2S2 EIF3A EIF3B EIF3D EIF3E EIF3F EIF3G EIF3H EIF3I EIF3J EIF3K EIF3L EIF3M EIF4A1 EIF4B EIF4G1 EIF5B EML4 ENO1 EPRS1 EZR FAM120A FAM91A1 FASN FEN1 FIG4 FLNA FLOT1 FMNL1 FRYL FTH1 FTL FYN GAK GAPDH GAPVD1 GART GBF1 GCN1 GFPT1 GLB1 GNAI3 GNAS GNB1 GNB2 GNB4 GNG12 GNL1 GNS GPRC5A GYG1 GYS1 HDLBP HEATR5B HERC1 HEXA HEXB HIP1 HIP1R HLA-A HLA-B HLA-C HNRNPD HNRNPR HNRNPU HSP90AA1 HSP90AB1 HSPA14 HSPA4 HSPA8 HSPB1 HTATIP2 HTT HUWE1 HYPK IARS1 IFITM3 IFRD1 IGF2BP3 IGF2R ILF2 ILF3 IMPDH2 IPO5 IPO7 IQGAP1 ITGAV ITGB1 ITGB5 JUP KARS1 KIAA0319L KIDINS220 KIF13A KIF5B KPNB1 KRT18 L1CAM LAMP1 LAMP2 LAMTOR1 LAMTOR3 LANCL1 LARP1 LARS1 LDHA LDHB LDLR LGALS3 LMBRD1 LMBRD2 LNPEP LRBA LRP8 LRRC47 M6PR MACF1 MAP4 MAP7 MARCKS MCAM MCM5 MET METAP1 METAP2 MSN MTHFD1 MVP MYADM MYH9 MYL6 MYO1B MYO1C MYO1E MYOF NAA10 NAA15 NAA16 NAA20 NAA25 NAA50 NACA NAP1L1 NAPA NARS1 NCSTN NEK9 NIBAN1 NMT1 NOB1 NOL7 NRAS NSF NSUN2 NUCLEOLIN OCRL PA2G4 PABPC1 PACSIN3 PARP4 PCYT1A PDAP1 PDCD4 PDCD6 PDCD6IP PFKM PFKP PFN1 PHGDH PHKB PI4K2A PI4K2B PICALM PIK3C2A PIK3C2B PIKFYVE PKM PKN2 PLCB3 PLOD2 PLP2 PLXNB2 PODXL PPIA PPIB PRDX1 PRKDC PRPS1 PRSS56 PSAP PSMA1 PSMA2 PSMA3 PSMA4 PSMA5 PSMA6 PSMA7 PSMB1 PSMB2 PSMB3 PSMB4 PSMB5 PSMB6 PSMC1 PSMC2 PSMC3 PSMC4 PSMC5 PSMC6 PSMD1 PSMD11 PSMD12 PSMD13 PSMD14 PSMD2 PSMD3 PSMD4 PSMD6 PSMD7 PSMD8 PSME2 PTGFRN PTP4A1 PTPN9 PTPRF PYGB RAB10 RAB14 RAB1A RAB1B RAB2A RAB34 RAB35 RAB4A RAB4B RAB5A RAB5B RAB5C RAB6A RAB7A RACK1 RALA RALGAPA1 RAP1B RARS1 RCC2 RDX RHOA RHOG RIOK1 RPL10 RPL10A RPL11 RPL12 RPL13 RPL14 RPL15 RPL18 RPL18A RPL19 RPL21 RPL22 RPL22L1 RPL23 RPL23A RPL24 RPL27 RPL27A RPL28 RPL3 RPL30 RPL31 RPL32 RPL34 RPL35 RPL35A RPL36 RPL37A RPL38 RPL4 RPL5 RPL6 RPL7 RPL7A RPL8 RPL9 RPLP1 RPLP2 RPS10 RPS11 RPS12 RPS13 RPS14 RPS15 RPS15A RPS16 RPS17 RPS18 RPS19 RPS2 RPS20 RPS21 RPS23 RPS24 RPS25 RPS27 RPS27L RPS28 RPS29 RPS3 RPS3A RPS4X RPS5 RPS6 RPS7 RPS8 RPS9 RPSA RRM1 RTCB RUFY1 RUVBL1 RUVBL2 S100A11 SBDS SCAMP1 SCAMP2 SCAMP3 SCAMP4 SCARB1 SCARB2 SCRIB SCYL2 SDCBP SEC13 SEC16A SEC22B SEC23A SEC23B SEC23IP SEC24B SEC24C SEC31A SERBP1 SERINC1 SERPINH1 SETD3 SH3GLB1 SKIC2 SKIC3 SLC12A4 SLC16A1 SLC16A3 SLC1A4 SLC1A5 SLC2A1 SLC38A1 SLC38A2 SLC39A14 SLC3A2 SLC7A1 SLC7A5 SND1 SNX1 SNX2 SNX5 SNX6 SNX9 SORT1 SPRYD7 SRP14 SRPK1 SSB STX10 STX12 STX6 STX7 STX8 SUB1 SURF4 SYNCRIP SYNGR2 SYNRG SYPL1 TACC2 TARS1 TBC1D4 TBC1D5 TCP1 TFRC THUMPD1 TKT TLN1 TMEM106B TMEM50A TMEM63B TMEM87A TNK2 TPD52 TPD52L2 TPI1 TPP1 TPP2 TRAPPC11 TRAPPC3 TRAPPC5 TRAPPC6B TRAPPC8 TRIP10 TRMT112 TSR1 TUBA1B TUBA1C TUBB TUBB4B TXNL1 UBR4 UBR5 UCHL5 USP14 USP16 USP7 USP9X VAC14 VAMP3 VAMP7 VAMP8 VARS1 VAT1 VCP VLDLR VPS13C VPS26A VPS26B VPS35 VPS45 VTI1A VTI1B WASHC4 WDFY1 WDR11 XPO1 YARS1 YBX1 YBX3 YIPF2 YIPF6 YWHAE YWHAZ ZC3HAV1
Column: JCB_202310071_TableS1.xlsx-Figure_9-Gene_names

Genes (1967): AAAS AAK1 AARS1 ABCA12 ABCA2 ABCB1 ABCB6 ABCC1 ABCC2 ABCC3 ABCC4 ABCC5 ABCE1 ABCF1 ABCF2 ABCG2 ABHD17B ABI1 ACACA ACADVL ACKR3 ACLY ACP2 ACSL3 ACSL4 ACTB ACTG1 ACTN1 ACTN4 ACTR10 ACTR1A ACTR1B ACTR2 ACTR3 ADAM15 ADAM9 ADCY3 ADCY9 ADGRG1 ADGRG2 ADGRG6 ADRM1 ADSL AFG2A AFG2B AFTPH AGFG1 AGL AGO2 AGTRAP AHCY AHCYL1 AHNAK AHNAK2 AHSA1 AIFM2 AIMP1 AIMP2 AIRIM AKAP13 ALDH16A1 ALDH3B1 ALDOA ALDOC ALPI ALYREF AMPD2 ANAPC1 ANAPC10 ANAPC2 ANAPC4 ANAPC5 ANAPC7 ANGEL2 ANK3 ANKH ANKHD1 ANKRD17 ANKRD28 ANKRD36C ANKZF1 ANO6 ANP32A ANP32B ANP32E ANTXR1 ANXA1 ANXA11 ANXA4 ANXA5 ANXA6 ANXA7 AP1AR AP1B1 AP1G1 AP1G2 AP1M1 AP1S1 AP1S2 AP1S3 AP2A1 AP2A2 AP2B1 AP2M1 AP2S1 AP3B1 AP3D1 AP3M1 AP3S1 AP3S2 AP4B1 AP4E1 AP4M1 AP4S1 APEX1 APH1A API5 APLP2 APP APRT ARCN1 ARF4 ARF5 ARF6 ARFGAP1 ARFGEF1 ARFGEF2 ARFIP1 ARFIP2 ARG1 ARHGAP1 ARHGAP17 ARHGAP26 ARHGDIA ARHGEF1 ARHGEF10 ARHGEF2 ARHGEF28 ARHGEF5 ARL6IP4 ARL6IP5 ARL8A ARL8B ARMC8 ARPC1B ARPC2 ARPC3 ARPC5 ARPC5L ARRB1 ARRDC1 ASAH1 ASCC3 ASNS ASS1 ATG9A ATIC ATL2 ATL3 ATP11A ATP11C ATP13A3 ATP1A1 ATP1B1 ATP1B3 ATP2A2 ATP2B1 ATP2B4 ATP2C1 ATP5F1A ATP5F1B ATP6AP1 ATP6AP2 ATP6V0A1 ATP6V0A2 ATP6V0C ATP6V0D1 ATP6V0D2 ATP6V1A ATP6V1B2 ATP6V1C1 ATP6V1E1 ATP6V1G1 ATP7A ATP7B ATP8A2 ATP9A ATP9B ATXN10 ATXN2L AXL AZGP1 B2M B4GALT1 BABAM1 BABAM2 BACE2 BAG1 BAG2 BAG3 BAG5 BAIAP2 BAIAP2L1 BANF1 BASP1 BAX BCAM BCCIP BET1L BIRC6 BLMH BLOC1S1 BLOC1S2 BLOC1S3 BLOC1S4 BLOC1S6 BLTP3A BLTP3B BLVRA BMP2K BNIP2 BOLA2 BORCS5 BORCS6 BPIFA1 BPIFA2 BPNT2 BRI3 BRIX1 BROX BSG BST2 BTF3 BTF3L4 BTN2A1 BUB3 BUD23 BUD31 BYSL BZW1 BZW2 C11orf98 C17orf75 C2CD5 C5orf15 C8orf33 CACYBP CAD CADM4 CALCOCO2 CALML3 CALML5 CALR CAND1 CANX CAP1 CAPG CAPN1 CAPRIN1 CAPZA1 CAPZA2 CAPZB CARMIL1 CARS1 CASP14 CAST CAT CAV1 CAV2 CAVIN1 CC2D1A CCAR2 CCDC124 CCDC137 CCDC59 CCN1 CCPG1 CCT2 CCT3 CCT4 CCT5 CCT6A CCT7 CCT8 CD109 CD151 CD276 CD2AP CD320 CD44 CD46 CD47 CD55 CD59 CD63 CD70 CD81 CD83 CD9 CD99 CDC16 CDC23 CDC27 CDC37 CDC42 CDC42BPA CDC42BPB CDC50A CDSN CDV3 CEP170 CEP250 CFL1 CFL2 CHLSN CHMP4B CHMP6 CIAO2B CIRBP CKAP5 CKB CLCN3 CLCN5 CLCN7 CLDN12 CLDND1 CLIC1 CLIC4 CLINT1 CLIP1 CLMP CLN3 CLNS1A CLTA CLTB CLTC CLTCL1 CLUH CMBL CMSS1 CNIH4 CNNM3 CNOT1 CNOT12 CNP COPA COPB1 COPB2 COPE COPG1 COPG2 COPS2 COPS3 COPS4 COPS5 COPS6 COPS7A COPS8 COPZ1 CORO1C COXFA4 CPD CPNE1 CPNE2 CPNE3 CPNE8 CPS1 CREG1 CRIM1 CRIP2 CROCC CS CSDE1 CSE1L CSNK1G3 CSNK2A2 CSPG4 CSRP1 CST1 CSTA CTDSP1 CTH CTIF CTNNA1 CTNND1 CTPS1 CTSA CTSB CTSC CTSD CTSL CTSZ CTTN CUL1 CUL3 CUL4A CUL9 CWF19L1 CXADR CXCR4 CYB561A3 CYB5B CYB5R3 CYBRD1 CYFIP1 CYRIB DAB2 DAG1 DAGLB DARS1 DBN1 DBR1 DCAF1 DCD DCTN2 DCTN4 DDB1 DDR1 DDR2 DDX1 DDX20 DDX47 DDX55 DDX56 DDX6 DDX60 DENND4A DENND4C DENR DERA DGKA DHX15 DHX29 DHX57 DHX9 DIAPH1 DIAPH3 DIMT1 DIP2B DIS3 DLAT DLG1 DLST DMBT1 DMD DMXL1 DNAAF5 DNAJA1 DNAJA2 DNAJC13 DNAJC2 DNAJC21 DNAJC5 DNAJC6 DNAJC7 DNAJC8 DNAJC9 DNASE2 DNM1L DNM2 DNMBP DNMT1 DNPEP DOCK5 DOCK7 DOCK9 DPCD DPM1 DPM3 DPYSL2 DRAM2 DRG1 DRG2 DSC1 DSG1 DSG2 DSG4 DSP DST DSTN DTD1 DTNBP1 DUT DYNC1H1 DYNC1I2 DYNC1LI2 DYNLT3 EBNA1BP2 ECE1 ECEL1 EDF1 EDIL3 EEF1B2 EEF1D EEF1G EEF2 EEFSEC EEIG2 EFTUD2 EGFR EGLN1 EHBP1L1 EHD1 EHD2 EHD4 EIF1 EIF1AD EIF1B EIF2A EIF2AK2 EIF2B1 EIF2B2 EIF2B3 EIF2B4 EIF2B5 EIF2D EIF2S1 EIF2S2 EIF3A EIF3B EIF3D EIF3E EIF3F EIF3G EIF3H EIF3I EIF3J EIF3K EIF3L EIF3M EIF4A1 EIF4A2 EIF4A3 EIF4B EIF4G1 EIF4G2 EIF5 EIF5B EIF6 ELAC2 ELMO2 ELOB ELOVL5 ELP1 ELP2 ELP3 ELP4 EMG1 EML3 EML4 ENO1 EPB41 EPB41L1 EPB41L2 EPG5 EPHA2 EPHB4 EPHX1 EPM2A EPN1 EPRS1 EPS15 EPS15L1 ERBIN ERGIC1 ERI1 ERMP1 ERP44 ESYT1 ESYT2 ETF1 EVA1B EWSR1 EXOC1 EXOC2 EXOC4 EXOSC10 EXOSC2 EXOSC5 EXOSC9 EZR F11R F8A1 FABP4 FABP5 FAM120A FAM120B FAM186A FAM234A FAM3C FAM91A1 FARP1 FARSA FARSB FAS FASN FAU FBXO17 FBXW11 FCHO2 FDPS FEN1 FER FERMT2 FH FIG4 FIS1 FKBP3 FKBP4 FLNA FLNB FLOT1 FLOT2 FLVCR1 FMNL1 FNBP1L FRMD1 FRYL FSCN1 FTH1 FTL FYN G3BP1 G6PD GAA GABARAPL2 GAK GALNT2 GALNT7 GANAB GAPDH GAPVD1 GART GBA1 GBF1 GCN1 GDA GDAP2 GDI2 GEMIN4 GEMIN5 GET3 GFOD1 GFPT1 GGA2 GGCT GGH GID8 GINM1 GLA GLB1 GLG1 GLMN GLMP GLO1 GMPR2 GMPS GNA11 GNA13 GNAI1 GNAI2 GNAI3 GNAO1 GNAQ GNAS GNB1 GNB2 GNB4 GNG10 GNG12 GNG5 GNG7 GNL1 GNL2 GNL3 GNS GOLGA7 GOLGB1 GOLIM4 GOLPH3 GOLT1B GOT1 GPC1 GPI GPR108 GPRC5A GPRC5C GPRIN1 GPS1 GRB2 GRINA GRN GRWD1 GSDMA GSK3B GSPT1 GSPT2 GSR GTF2B GTF2I GTPBP1 GTPBP4 GYG1 GYS1 H4C1 HACD3 HARS1 HDAC4 HDGF HDLBP HEATR3 HEATR5B HECTD1 HECTD3 HERC1 HERC2 HERC5 HEXA HEXB HEXIM1 HFE HGH1 HGS HINT3 HIP1 HIP1R HLA-A HLA-B HLA-C HLA-E HMGB1 HMGB2 HNRNPAB HNRNPC HNRNPD HNRNPK HNRNPR HNRNPU HNRNPUL1 HOMER3 HPD HPS6 HRAS HRG HS2ST1 HSP90AA1 HSP90AB1 HSP90B1 HSPA14 HSPA1L HSPA4 HSPA4L HSPA5 HSPA8 HSPB1 HSPH1 HTATIP2 HTRA1 HTT HUWE1 HYOU1 HYPK IARS1 ICAM1 IDH1 IER3IP1 IFI30 IFITM2 IFITM3 IFRD1 IFRD2 IGF1R IGF2 IGF2BP1 IGF2BP3 IGF2R IGSF3 IGSF8 ILF2 ILF3 ILK IMPDH1 IMPDH2 INF2 INSR IPO4 IPO5 IPO7 IPO8 IPO9 IQGAP1 IQUB IRS2 IST1 ITCH ITFG1 ITGA1 ITGA2 ITGA3 ITGA5 ITGAV ITGB1 ITGB5 ITM2B JAK1 JUP KANK2 KARS1 KCMF1 KCNK1 KDELR1 KDELR2 KDM7A KIAA0319L KIAA2013 KIDINS220 KIF13A KIF21A KIF5B KLC1 KLHDC4 KNTC1 KPLCE KPNA1 KPNA2 KPNA3 KPNA6 KPNB1 KPRP KRAS KRT18 KRT19 KTI12 L1CAM LAMC1 LAMP1 LAMP2 LAMTOR1 LAMTOR2 LAMTOR3 LAMTOR4 LAMTOR5 LANCL1 LANCL2 LAPTM4A LAPTM4B LARP1 LARP4B LARP7 LARS1 LASP1 LDHA LDHB LDLR LDLRAP1 LEPROT LEPROTL1 LGALS1 LGALS3 LGALS7 LGMN LIFR LLGL1 LLGL2 LMAN1 LMAN2 LMBRD1 LMBRD2 LMNB2 LNPEP LRBA LRP1 LRP10 LRP4 LRP8 LRRC15 LRRC40 LRRC47 LRRC57 LRRC70 LRRC8A LRRFIP1 LTN1 LTV1 LYN LYPLA1 LYZ M6PR MAB21L4 MACF1 MADD MAEA MAL2 MAN1B1 MAN2A1 MAN2B1 MAP1S MAP2K2 MAP4 MAP7 MARCKS MARCKSL1 MARVELD1 MAT2A MBLAC2 MBOAT7 MCAM MCM2 MCM3 MCM4 MCM5 MCM6 MCM7 MCTS1 MDH1 ME1 MEPCE MET METAP1 METAP2 METTL13 MFSD1 MFSD12 MGLL MGRN1 MGST1 MGST3 MID1 MIF MINK1 MMS19 MOCOS MOV10 MPLKIP MPO MPZL1 MRC2 MRTO4 MSH6 MSN MTAP MTHFD1 MTMR6 MTMR9 MTOR MTPN MTREX MTSS2 MUC16 MVB12A MVD MVP MYADM MYCBP2 MYH10 MYH9 MYL6 MYO1B MYO1C MYO1E MYOF MYPN MYRF NAA10 NAA11 NAA15 NAA16 NAA20 NAA25 NAA30 NAA35 NAA40 NAA50 NACA NAGS NAMPT NANS NAP1L1 NAP1L4 NAPA NAPG NARS1 NBEAL1 NBR1 NCAPD2 NCAPG NCAPH NCBP1 NCCRP1 NCKAP1 NCOA4 NCSTN NDFIP1 NDFIP2 NDUFAF2 NECAP1 NECTIN2 NEDD4 NEDD4L NEK9 NEMF NFAT5 NHERF1 NIBAN1 NIBAN2 NIFK NINJ1 NIPSNAP1 NKIRAS2 NLE1 NLRP7 NME1 NMT1 NMT2 NOB1 NOL7 NOP16 NOTCH2 NPC1 NPLOC4 NPM1 NPM3 NPR1 NPR3 NQO1 NQO2 NRAS NRDC NSF NSUN2 NTPCR NUBP2 NUCLEOLIN NUDC NUMA1 NUMB NUP155 NUP160 OAS3 OCRL OGDH OLA1 ORAI1 OSBP OSBPL10 OSBPL11 OSBPL9 OSMR OTUD6B P4HB PA2G4 PABPC1 PABPC4 PACC1 PACSIN2 PACSIN3 PAFAH1B1 PAICS PAK1IP1 PALM PAPSS2 PARD6B PARK7 PARP1 PARP2 PARP4 PARVA PCBP1 PCBP2 PCDH17 PCDH7 PCID2 PCM1 PCNA PCYOX1 PCYT1A PDAP1 PDCD2L PDCD4 PDCD6 PDCD6IP PDE12 PDE4D PDHA1 PDHB PDIA3 PDIA6 PEBP1 PEG10 PELO PERP PES1 PFAS PFDN5 PFKL PFKM PFKP PFN1 PGAM1 PGD PGK1 PGM1 PGRMC2 PHACTR4 PHB2 PHF6 PHGDH PHKA1 PHKA2 PHKB PHKG2 PI4K2A PI4K2B PI4KA PICALM PIEZO1 PIH1D1 PIK3C2A PIK3C2B PIK3R4 PIKFYVE PIP PIP4K2A PIP4K2B PIP4K2C PIP4P1 PIP5K1A PITHD1 PKM PKN2 PKP1 PKP3 PLA2G4A PLAA PLBD2 PLCB3 PLCD3 PLCXD1 PLD1 PLEC PLEKHH3 PLEKHJ1 PLLP PLOD1 PLOD2 PLP2 PLPP1 PLPP2 PLSCR1 PLXNA1 PLXNA2 PLXNB2 PLXND1 PNO1 PNP PODXL POLD1 POLR1C POLR2A POLR2B POLR2E POLR3A POP1 POR PPA1 PPARGC1B PPFIBP1 PPIA PPIB PPIP5K2 PPP1CB PPP1CC PPP1R15B PPP1R37 PPP1R3C PPP1R3D PPP2R1A PPP2R2A PPP2R5E PPP5C PPP6C PPP6R1 PPP6R3 PPT1 PRCP PRDX1 PRDX2 PRDX4 PRDX5 PRDX6 PRKAA1 PRKACA PRKACB PRKACG PRKAG1 PRKAR1A PRKAR2A PRKCI PRKD3 PRKDC PRMT1 PRMT5 PRNP PROCR PRPF31 PRPF8 PRPS1 PRPS2 PRPSAP1 PRPSAP2 PRR4 PRRC1 PRRC2C PRSS21 PRSS56 PSAP PSAT1 PSEN1 PSEN2 PSENEN PSIP1 PSMA1 PSMA2 PSMA3 PSMA4 PSMA5 PSMA6 PSMA7 PSMB1 PSMB2 PSMB3 PSMB4 PSMB5 PSMB6 PSMB7 PSMB9 PSMC1 PSMC2 PSMC3 PSMC4 PSMC5 PSMC6 PSMD1 PSMD11 PSMD12 PSMD13 PSMD14 PSMD2 PSMD3 PSMD4 PSMD5 PSMD6 PSMD7 PSMD8 PSME1 PSME2 PSME3 PSME4 PSMG1 PTBP1 PTGES3 PTGFRN PTK2 PTP4A1 PTPMT1 PTPN1 PTPN11 PTPN2 PTPN23 PTPN9 PTPRF PTPRJ PTPRK PTTG1IP PUM1 PUS7 PVR PXDN PYGB PYGL PYM1 RAB10 RAB12 RAB13 RAB14 RAB18 RAB1A RAB1B RAB20 RAB21 RAB22A RAB23 RAB2A RAB2B RAB31 RAB34 RAB35 RAB39A RAB3D RAB3GAP1 RAB3GAP2 RAB43 RAB4A RAB4B RAB5A RAB5B RAB5C RAB6A RAB6C RAB7A RAB8A RAB8B RAB9A RABEP1 RABGEF1 RACK1 RAD23A RAD23B RAE1 RALA RALB RALBP1 RALGAPA1 RALGAPB RAN RANBP1 RANBP10 RANBP2 RANBP9 RAP1A RAP1B RAP2C RARS1 RASA3 RAVER1 RBM28 RBM39 RBM8A RBX1 RCC2 RDX RECQL REEP5 REEP6 REPS1 RER1 RETREG3 RFC2 RHBDF2 RHEB RHOA RHOB RHOC RHOF RHOG RICTOR RIOK1 RIOK2 RMND5A RNF13 RNF130 RNF149 RNF19A RNF213 RNH1 RNMT RO60 ROBO1 ROCK1 ROCK2 ROR1 ROR2 RPA1 RPA3 RPAP3 RPL10 RPL10A RPL11 RPL12 RPL13 RPL14 RPL15 RPL18 RPL18A RPL19 RPL21 RPL22 RPL22L1 RPL23 RPL23A RPL24 RPL26L1 RPL27 RPL27A RPL28 RPL29 RPL3 RPL30 RPL31 RPL32 RPL34 RPL35 RPL35A RPL36 RPL37A RPL38 RPL4 RPL5 RPL6 RPL7 RPL7A RPL8 RPL9 RPLP1 RPLP2 RPN2 RPP14 RPP30 RPS10 RPS11 RPS12 RPS13 RPS14 RPS15 RPS15A RPS16 RPS17 RPS18 RPS19 RPS2 RPS20 RPS21 RPS23 RPS24 RPS25 RPS27 RPS27L RPS28 RPS29 RPS3 RPS3A RPS4X RPS5 RPS6 RPS6KB2 RPS7 RPS8 RPS9 RPSA RPTOR RRAS RRAS2 RRM1 RRP12 RRS1 RSU1 RTCA RTCB RTN4 RTRAF RUFY1 RUFY2 RUSC1 RUSC2 RUVBL1 RUVBL2 S100A10 S100A11 S100A13 S100A14 S100A16 S100A4 S100A6 S100A8 S100A9 S100P SACK1B SACM1L SAFB SART3 SBDS SBSN SCAMP1 SCAMP2 SCAMP3 SCAMP4 SCARB1 SCARB2 SCRIB SCYL2 SDC1 SDC2 SDCBP SEC13 SEC16A SEC22B SEC23A SEC23B SEC23IP SEC24A SEC24B SEC24C SEC24D SEC31A SELENBP1 SEMA4B SEPTIN7 SERBP1 SERINC1 SERINC3 SERPINB1 SERPINB12 SERPINB6 SERPINH1 SETD3 SEZ6L2 SF3B3 SFN SFPQ SFT2D1 SFT2D2 SGMS2 SH3D19 SH3GLB1 SH3GLB2 SHMT1 SIGMAR1 SKIC2 SKIC3 SKIC8 SKP1 SLC11A2 SLC12A2 SLC12A3 SLC12A4 SLC12A6 SLC12A7 SLC12A9 SLC15A4 SLC16A1 SLC16A3 SLC16A6 SLC17A5 SLC19A1 SLC19A2 SLC1A3 SLC1A4 SLC1A5 SLC20A1 SLC20A2 SLC25A3 SLC25A5 SLC26A2 SLC27A2 SLC29A1 SLC29A2 SLC2A1 SLC2A4 SLC2A6 SLC30A1 SLC30A7 SLC35B2 SLC35F2 SLC36A4 SLC38A1 SLC38A12 SLC38A2 SLC38A9 SLC39A1 SLC39A10 SLC39A14 SLC39A3 SLC3A2 SLC43A1 SLC43A3 SLC44A1 SLC44A2 SLC46A1 SLC49A4 SLC4A2 SLC4A7 SLC52A2 SLC5A3 SLC6A9 SLC71A1 SLC71A2 SLC7A1 SLC7A5 SLC7A6 SLC9A6 SLCO3A1 SLCO4A1 SLK SMAP1 SMC2 SMG8 SMOC1 SMURF1 SNAP23 SNAP29 SNAPIN SND1 SNF8 SNRNP200 SNRPA1 SNRPD1 SNRPD2 SNRPD3 SNRPE SNTB2 SNX1 SNX17 SNX2 SNX24 SNX27 SNX3 SNX30 SNX4 SNX5 SNX6 SNX8 SNX9 SORD SORT1 SPAG5 SPAG9 SPART SPECC1 SPG21 SPNS1 SPPL2A SPRYD7 SPTAN1 SPTBN1 SQSTM1 SRGAP1 SRP14 SRPK1 SRPK2 SRRM2 SRSF3 SS18L2 SSB STAMBP STAMBPL1 STARD3 STARD3NL STAT3 STATH STAU2 STBD1 STEAP3 STIP1 STK10 STK26 STOM STON2 STRAP STUB1 STX10 STX12 STX4 STX6 STX7 STX8 STXBP1 STXBP2 STXBP3 SUB1 SURF4 SWAP70 SYNCRIP SYNGR2 SYNGR3 SYNJ1 SYNRG SYPL1 SYPL2 SYT11 TACC2 TAGLN2 TAOK1 TAOK3 TARS1 TATDN1 TAX1BP1 TBC1D10B TBC1D23 TBC1D4 TBC1D5 TBCD TCEA1 TCERG1 TCF25 TCIRG1 TCP1 TCP11L1 TECR TELO2 TENM3 TEP1 TEPSIN TEX30 TFB1M TFCP2 TFG TFRC TGFBR1 TGFBR3 TGM3 TGOLN2 THNSL2 THUMPD1 THYN1 TJP1 TKT TLN1 TLN2 TM7SF3 TM9SF1 TM9SF2 TM9SF4 TMA16 TMBIM1 TMC7 TMED1 TMED10 TMED2 TMED4 TMED5 TMED9 TMEM106B TMEM106C TMEM109 TMEM127 TMEM138 TMEM165 TMEM167A TMEM179B TMEM181 TMEM184A TMEM184B TMEM184C TMEM192 TMEM237 TMEM243 TMEM33 TMEM50A TMEM50B TMEM59 TMEM63A TMEM63B TMEM87A TMEM9 TMEM91 TNFAIP8 TNFRSF10A TNFRSF10B TNFRSF1A TNFSF9 TNK2 TNPO1 TNPO3 TNRC6B TNS2 TNS3 TOE1 TOLLIP TOM1 TP53RK TPBG TPCN1 TPD52 TPD52L1 TPD52L2 TPI1 TPP1 TPP2 TPRG1L TPT1 TRAPPC1 TRAPPC10 TRAPPC11 TRAPPC13 TRAPPC2L TRAPPC3 TRAPPC4 TRAPPC5 TRAPPC6B TRAPPC8 TRAPPC9 TRIM2 TRIM25 TRIM28 TRIM3 TRIM47 TRIP10 TRIP11 TRIP13 TRMT11 TRMT112 TRMT1L TRMT2A TSC1 TSC2 TSG101 TSLIG3B TSN TSPAN13 TSPAN3 TSPAN4 TSPAN6 TSPO TSR1 TSR3 TTI1 TTI2 TTN TTYH3 TUBA1B TUBA1C TUBA4A TUBB TUBB4A TUBB4B TUBB6 TUBB8 TUFM TUT7 TWF1 TXN TXNDC5 TXNDC9 TXNIP TXNL1 TXNRD1 TYMS TYW5 UBA1 UBA5 UBAP2 UBE2M UBE2N UBE2O UBE3A UBE3C UBLCP1 UBQLN1 UBQLN2 UBQLN4 UBR2 UBR4 UBR5 UBXN1 UCHL5 UGDH UGP2 UMPS UNC45A UPF1 USO1 USP14 USP15 USP16 USP24 USP39 USP43 USP5 USP7 USP8 USP9X UTP20 UTRN UXT VAC14 VAMP3 VAMP4 VAMP7 VAMP8 VANGL1 VAPA VARS1 VASN VAT1 VBP1 VCL VCP VDAC1 VDAC2 VIPAS39 VLDLR VPS11 VPS13C VPS13D VPS16 VPS18 VPS25 VPS26A VPS26B VPS28 VPS29 VPS33A VPS35 VPS36 VPS41 VPS45 VTA1 VTI1A VTI1B WARS1 WASHC2C WASHC4 WASHC5 WBP2 WDFY1 WDFY2 WDR11 WDR26 WDR62 WDR7 WDR70 WDR77 WDR81 WLS WNK1 WWP2 XBP1 XPO1 XPO5 XPO7 XPOT XPR1 XRCC5 XRCC6 YARS1 YBX1 YBX3 YES1 YIF1A YIPF1 YIPF2 YIPF3 YIPF4 YIPF5 YIPF6 YKT6 YPEL5 YTHDC2 YWHAB YWHAE YWHAG YWHAH YWHAQ YWHAZ ZC3H15 ZC3HAV1 ZDHHC5 ZFR ZFYVE16 ZG16B ZNF207 ZNF304 ZNF451 ZNF706 ZSWIM8 ZW10 ZZEF1
Column: JCB_202310071_TableS1.xlsx-proteinGroups-Gene_names

Genes (823): A2ML1 AAGAB AAK1 ABCA2 ABHD17B ABL2 ACLY ACP2 ACSL4 ACTB ACTG1 ADPRM AFTPH AGFG1 AGTRAP AHNAK AHNAK2 AIF1L AKAP10 AKAP13 ALB ALDOA ALOX12B ANAPC1 ANKH ANP32E ANXA1 ANXA5 AP1AR AP1B1 AP1G1 AP1M1 AP1S1 AP1S2 AP1S3 AP2A1 AP2A2 AP2B1 AP2M1 AP2S1 AP3B1 AP3D1 AP3M1 AP3S1 AP4B1 AP4E1 AP4M1 ARCN1 ARF4 ARF5 ARFGEF2 ARFIP1 ARFIP2 ARG1 ARHGAP1 ARHGAP10 ARHGAP32 ARHGDIA ARHGEF2 ARL8B ARRB2 ASAH1 ASPRV1 ASS1 ATG9A ATP11A ATP11C ATP1A1 ATP1B3 ATP2C1 ATP6AP1 ATP6AP2 ATP6V0A1 ATP6V0A2 ATP6V0C ATP6V0D1 ATP6V0D2 ATP6V1A ATP6V1B2 ATP7A ATP7B ATP9A ATP9B AZGP1 B2M B3GALNT1 BAG2 BAIAP2L1 BASP1 BCAS3 BCL11B BLMH BLOC1S1 BLOC1S2 BLOC1S3 BLOC1S4 BLOC1S6 BLTP3A BNIP2 BPIFA1 BRD3 BRD7 BSG BST2 BTF3 C17orf75 C3 C5orf15 CACYBP CAD CALML3 CALML5 CAND1 CAP1 CAPN1 CAPZA1 CAPZB CASP14 CAT CAV1 CAVIN1 CCT2 CCT3 CCT4 CCT5 CCT6A CCT7 CCT8 CD55 CD59 CD63 CD81 CD9 CDC42 CDC50A CDSN CEP120 CEP152 CEP76 CFL1 CHD3 CHMP6 CLASP2 CLCN3 CLIC1 CLINT1 CLTA CLTB CLTC CLTCL1 CMTM4 CNOT12 CNP COPA COPS3 COPS4 CPA4 CPD CREG1 CRNN CSE1L CSNK2A2 CSTA CTNND1 CTSA CTSC CTSD CTSZ DAB2 DAGLB DCD DDAH1 DDB1 DENND4A DENND4C DIAPH1 DICER1 DMBT1 DMXL1 DNAJC13 DNAJC5 DNAJC6 DNASE2 DNM1L DR1 DSC1 DSC3 DSG1 DSG2 DSP DTNBP1 ECM1 EEF1B2 EEF1D EEF1G EEF2 EGFR EIF2S1 EIF3M EIF5A EIF6 ENO1 EPCIP EPDR1 EPHA10 EPS15 ERGIC1 EZR F11R F8A1 FABP5 FAM219B FAM91A1 FASN FHAD1 FIG4 FKBP4 FLG FLG2 FMNL1 FNBP1L FNIP2 FRYL FTH1 FYN GAA GAK GALNT1 GAPDH GAPVD1 GDAP2 GDI2 GGA1 GGA2 GGCT GGH GJA9 GLB1 GM2A GNAI3 GNAS GNB1 GNG12 GNS GOLGA3 GOLGB1 GPR108 GSDMA GSTP1 GYS1 H4C1 HAL HBD HEATR5B HEXA HEXB HFE HINT3 HIP1 HIP1R HK1 HLA-A HLA-B HNRNPK HNRNPU HRG HRNR HSP90AA1 HSP90AB1 HSPA13 HSPA5 HSPA8 HSPB1 HTATIP2 HTT IDE IFIT1B IGF2R IMPA2 IMPDH1 IMPDH2 IPO5 IPO7 IQGAP1 ITFG1 ITIH3 JUP KDM4C KIAA0319L KIF13A KIF5B KIFBP KLC1 KLK7 KNTC1 KPLCE KPNA1 KPNA2 KPNB1 KPRP KRAS KRT1 KRT10 KRT13 KRT14 KRT16 KRT17 KRT18 KRT19 KRT2 KRT23 KRT3 KRT4 KRT5 KRT6A KRT6B KRT6C KRT76 KRT77 KRT78 KRT8 KRT80 KRT9 KTI12 LAMP1 LAMP2 LAMTOR1 LAMTOR2 LAMTOR3 LDHA LDLR LDLRAP1 LEPROT LEPROTL1 LGALS3 LGALS7 LGMN LIPA LMAN2 LMBRD1 LMBRD2 LMNA LNPEP LPIN1 LRP8 LRTM3 LTF LTV1 LYPLA1 LYZ M6PR MAGED2 MAP3K19 MAP3K21 MAP4 MAP7 MAPKAP1 MARCKS MBLAC2 MCAM MDH1 MFSD12 MPZL1 MSN MTHFR MYH9 MYOF NAA10 NAA50 NAGPA NAP1L1 NAP1L4 NAPA NAPB NAPG NCCRP1 NCSTN NECAP1 NIPSNAP1 NIPSNAP2 NSF NSMCE1 NUCLEOLIN NUDC NUDT12 NUMB NUMBL OBSCN OCRL OLA1 OSTF1 PA2G4 PACSIN3 PAICS PCBP1 PCDHGC3 PCMT1 PDCD6 PERP PFKL PFKP PFN1 PGK1 PHETA1 PHETA2 PHGDH PI4K2A PI4K2B PICALM PIK3C2A PIK3C2B PIKFYVE PIP4P1 PKM PKN2 PKP1 PLBD2 PLD1 PLEKHJ1 PLIN4 PLLP PLOD2 PLP2 PLPP2 PLTP PNP POF1B PPFIA1 PPFIBP1 PPIA PPP2R1A PPP6C PPP6R1 PRB4 PRCP PRDX1 PRDX2 PRDX6 PRKAA1 PRKAG1 PRKCZ PRKD3 PRMT5 PRPS1 PRPS2 PRPSAP1 PRPSAP2 PRSS1 PSAP PSEN1 PSEN2 PSENEN PSMA2 PSMA3 PSMA4 PSMA5 PSMA6 PSMA7 PSMB2 PSMB3 PSMB4 PSMB5 PSMB6 PSMC1 PSMC2 PSMC3 PSMC4 PSMC5 PSMC6 PSMD1 PSMD11 PSMD12 PSMD13 PSMD14 PSMD2 PSMD3 PSMD4 PSMD6 PSMD7 PSMD8 PSME1 PSME2 PSME3 PSMG2 PTGES3 PTPN23 PTPN9 PTTG1IP PUM1 PUM2 PYGB RAB10 RAB12 RAB13 RAB14 RAB17 RAB18 RAB1A RAB1B RAB20 RAB21 RAB23 RAB30 RAB31 RAB34 RAB35 RAB39A RAB42 RAB43 RAB4A RAB4B RAB5A RAB5B RAB5C RAB6C RAB7A RAB9A RABEP1 RABGAP1 RABGEF1 RACK1 RALA RALGAPA1 RALGAPB RAN RAP1A RAP1B RAP2C RAPGEFL1 RDX RHOA RHOB RHOF RHOG RICTOR ROR1 RPL10 RPL11 RPL12 RPL13 RPL14 RPL15 RPL18 RPL18A RPL19 RPL21 RPL22 RPL23 RPL23A RPL24 RPL27 RPL27A RPL28 RPL3 RPL30 RPL31 RPL32 RPL34 RPL35 RPL35A RPL36 RPL37A RPL38 RPL4 RPL5 RPL6 RPL7 RPL7A RPL8 RPL9 RPLP1 RPLP2 RPS10 RPS11 RPS12 RPS13 RPS14 RPS15 RPS15A RPS16 RPS17 RPS18 RPS19 RPS2 RPS20 RPS23 RPS24 RPS25 RPS27 RPS27L RPS28 RPS29 RPS3 RPS3A RPS4X RPS5 RPS6 RPS7 RPS8 RPS9 RPSA RPTOR RRAS2 RUFY1 RUSC1 RUVBL1 RUVBL2 RYR1 S100A11 S100A14 S100A7 S100A8 S100A9 SARM1 SBSN SCAMP1 SCAMP2 SCAMP3 SCAMP4 SCARB2 SCPEP1 SCYL2 SDCBP SEC13 SEC16A SEC22B SEC23B SEC23IP SEC24C SERBP1 SERINC1 SERPINA12 SERPINB12 SERPINB13 SERPINB3 SERPINB5 SEZ6L2 SFN SFT2D1 SH3GLB1 SH3GLB2 SLC12A4 SLC12A6 SLC16A3 SLC19A2 SLC1A5 SLC2A1 SLC35F2 SLC35H1 SLC36A4 SLC38A1 SLC38A2 SLC39A1 SLC39A14 SLC39A3 SLC3A2 SLC71A2 SLC7A1 SLC7A5 SLC9A6 SLC9A8 SLCO4A1 SMAP1 SMC4 SMR3B SNAP29 SNAPIN SNRPB2 SNX1 SNX2 SNX24 SNX3 SNX4 SNX5 SNX6 SNX8 SORT1 SPART SPRR1B SPRR2G SPRYD7 SRP14 SRPK2 SSB STAMBP STAMBPL1 STARD3NL STATH STIP1 STK16 STX10 STX12 STX16 STX6 STX7 STX8 SUB1 SULT1C2 SURF4 SYNGR2 SYNGR3 SYNJ1 SYNRG SYPL1 SYT17 TAGLN2 TALDO1 TBC1D10C TBC1D4 TBC1D5 TCP1 TEPSIN TF TFRC TGM1 TGM3 TGM5 TGOLN2 TKT TLN1 TM9SF2 TMED10 TMED9 TMEM106B TMEM123 TMEM127 TMEM179B TMEM18 TMEM181 TMEM184B TMEM219 TMEM230 TMEM44 TMEM50A TMEM50B TMEM63B TMEM87A TMEM87B TMEM9B TNK2 TOLLIP TOM1 TOPAZ1 TPBG TPD52 TPD52L1 TPD52L2 TPI1 TPP1 TPP2 TPRG1L TRAPPC1 TRAPPC10 TRAPPC11 TRAPPC13 TRAPPC2L TRAPPC3 TRAPPC4 TRAPPC5 TRAPPC6A TRAPPC6B TRAPPC8 TRAPPC9 TREX2 TRIM47 TSN TSPAN13 TTC7A TUB TUBA1B TUBA4A TUBB TUBB3 TUBB4A TUBB4B TUBB6 TUBB8 TWF1 TXN UBE2M UBR4 UBR5 UBXN1 UCHL5 USP24 USP43 VAC14 VAMP3 VAMP4 VAMP7 VAMP8 VARS1 VAT1 VCP VLDLR VPS11 VPS26A VPS29 VPS35 VPS35L VPS45 VTI1A VTI1B WASHC4 WDFY1 WDR11 WDR31 WDR7 WLS WNK1 WTAP YIPF1 YIPF2 YIPF6 YWHAB YWHAE YWHAG YWHAQ YWHAZ ZC3HAV1 ZG16B ZMYND8 ZSWIM9
Column: JCB_202310071_TableS2.xlsx-Sheet1-Gene_names

Paper: PMC10996651
